Paper: PMC12602330 (part 1 of 2)
Source: Rummagene, which extracts columns of genes from supplementary tables. Genes are given as human symbols even where the study used another organism, and not in the table's order.

Column: 41380_2025_3246_MOESM3_ESM.xlsx-Overlapped_up-DEGs-PCDHB5
Genes (112): CHRNA3, DOCK6, P2RX5, PHOX2B, DUSP9, CDK15, DMAP1, PMP22, SERPINB9, HPCA, SPRN, GNAI2, LOXL1, HLA-B, FAR2, PLAAT3, PHYHIP, ADAMTSL2, MAOA, NSG2, ALK, SPHKAP, KCTD12, GPR26, SEMA3F, ZNF154, RSPO4, SLC7A8, SYNDIG1L, SPOCK2, LRRTM1, TMEM163, ARHGEF16, LDHA, CES4A, DOC2B, AK4, SLC6A7, FZD1, SPON1, B3GALNT1, CYP2S1, HTR3A, GPI, SLC30A8, PTGR1, GABRG1, P2RY1, PTGFR, CPNE2, NECAB2, NTM, FLT4, EMID1, ADAM12, LHX9, CAMK2A, C1orf216, S100A10, ADRA2A, ATP8B3, SNCA, PFKP, PAM, FBLN5, EPHB6, NTN1, TRIM4, ZC3HAV1, LRRN2, TMEM255B, RFTN1, GPX3, PDAP1, S100A6, LGI1, PRKCB, OBSCN, ISLR2, OPRD1, FRAS1, HTR2C, TMEM233, MINDY1, LRRC3B, PACSIN1, PHOX2A, BCAT1, ADGRB1, PRMT2IP, SDC1, TRH, GPR12, SLC6A11, NDRG1, RASD1, ARHGAP26, DGKK, GRIK3, IFITM10, MBP, SPX, GCNT2, DLST, HPCAL1, TG, BARHL2, SYT6, EPCAM, RASGEF1B, ASS1, ARRB1

Column: 41380_2025_3246_MOESM3_ESM.xlsx-Overlapped_down-DEGs-TCTA
Genes (69): POLI, SELENON, GANC, LETMD1, AK9, TBC1D5, SIAE, LMBRD2, SETD1A, CRTAC1, BACH2, OSBPL8, MBTPS2, INTS3, AGPAT1, GTF2H5, ADAMTS13, TCTN1, OARD1, COG4, SCNN1D, NOTCH4, SLC35A5, ITFG1, PAN2, KDM6B, HDAC6, HPS4, ULK2, RGP1, CEP290, CIRBP, MNX1, QNG1, NSMCE1, USP40, ZNF518A, DZIP3, FAM227A, CELSR3, TIMM17B, PBX2, HPS1, PRKACB, EIF2D, EIF2AK4, LNPK, ARPIN, AMZ2, ZC3H6, LIX1, SV2C, TMEM143, MAPK4, PPCS, SEPHS2, MTMR6, GATB, STX16, SKAP2, SHISA5, PNPLA4, OGDHL, ATIC, NGFR, LRRC20, MIB1, RECQL5, DMAC1

Column: 41380_2025_3246_MOESM3_ESM.xlsx-p_L1533fs_up-DEGs-gene_id; 41380_2025_3246_MOESM3_ESM.xlsx-p_L1533fs_up-DEGs-hgnc_symbol
Genes (272): PCP4L1, B3GALNT1, PDE4D, KLHDC8A, PTGFR, EPDR1, ADGRB1, GRP, ANO2, ADAMTSL2, HTR3B, DUSP26, GREM2, SUSD2, FGF12, CCNG1, APOB, EPCAM, LGI1, PCDHB15, CES4A, LDHA, LRRTM1, PRPH, FAR2, CTDSP1, PDAP1, EEPD1, P2RY1, CXCR4, NTS, S100A6, SERPINB9, PAM, SDC2, EPHB6, ZNF596, PLAAT3, SDC1, RSPO3, MSN, TMC3, DRD2, TRIM4, ZNF154, PDE2A, PHOX2A, REXO2, FUT1, EMID1, GPM6A, ZNF528, OPRD1, FLT4, GULP1, BCAT1, MEIS2, MINDY1, SLC30A8, SLC7A5, HSPA2, POTEF, CDHR1, SPON1, PHYHIP, PCDHB14, TGFB3, LRRN2, OBSCN, DMAP1, TH, GPX3, DIRAS3, SPARCL1, MAOA, GPR12, ZNF675, COL22A1, LRATD2, FSTL5, ATP8B3, DTX1, OLFM1, CDH13, TMEM179, DLST, APOL6, TMPO, NCALD, SLC7A8, RBMS3, DMKN, SHISA9, ZC3HAV1, ARHGAP26, TBL1X, CHRNA3, ADAM12, GNAI2, ST3GAL1, NECAB2, RASGEF1B, ILDR2, ZFP3, RGS8, GABRQ, P2RX2, TLX2, PCDHB5, ZNF585B, SPOCK2, CPNE8, KCNIP1, FRAS1, SPRN, HLA-B, ALK, CDK14, ARHGAP22, TCERG1L, CHRNB4, RSPO4, SCG5, PTER, RGS11, SHISAL1, VIM, RASD1, HTR5A, S100A10, DGKK, PRKCB, PLPP3, LRRC3B, TMEM163, C1orf216, MBP, PMP22, TSPAN9, CPNE5, ANTXR2, GOLT1A, PRMT2IP, LOXL1, DOCK6, KIRREL1, PLEKHG3, FGF14, HPCAL1, GCNT2, CDK15, NEK7, EPHA4, KLHL4, NDRG1, TG, MAP7D2, SLC2A13, ZNF829, OCLN, HTR3A, PTPRU, CCND2, SPHKAP, PHOX2B, KHDRBS2, BARHL2, PTPRK, NSG2, SCN7A, SEMA3F, IFITM10, SEMA6D, NTN1, CCNJL, CYP2S1, ADRA2A, EZR, DAB1, GRIK3, TMEM255B, GPM6B, POU3F3, PMFBP1, RAP1GAP, SYT6, ZNF560, PCDHGA10, TSPAN18, GPI, RNF207, SNCA, CHRDL1, SPX, ARL4C, ARHGEF16, RFTN1, PIRT, LHFPL2, DOK5, P2RX5, RHOU, STUM, FZD1, GPR26, TCF7L2, ZNF432, KCNQ5, TAC1, TMEM233, C12orf75, MAOB, SOX2, FAM43A, PDYN, CPVL, TMEM196, PFKP, TRPV2, LHX9, OCIAD2, ARRB1, HPCA, RNF212, ID3, TLE4, SLITRK2, SYNDIG1L, DOC2B, PCDHGA1, PROKR1, PERP, EGFLAM, PTGR1, AK4, FBLN5, SPOCK3, SLC6A2, NEGR1, HEPH, SSTR2, NTM, ISLR2, CAMK2A, NNAT, CCDC9, OLFM3, CPNE2, TRH, EGR1, TP53I3, ASS1, SV2B, GABRG1, TCEAL5, HTR2C, SLC6A11, SLC6A7, PACSIN1, PCDH17, FZD7, NAALAD2, MYD88, PRDX6, KIAA1217, EPB41L2, DUSP9, SHROOM2, ANXA2, ATP2B2, TLX3, KCTD12

Column: 41380_2025_3246_MOESM3_ESM.xlsx-p_L1533fs_down-DEGs-gene_id
Genes (181): SLC35A5, ANO8, MAPK4, WDR54, PRKACB, MIB1, ARVCF, PCDHB2, RNFT2, FAM227A, LARS2, TM7SF2, RAD50, CPT1C, SV2C, PBX2, TBC1D5, SELENON, GVQW3, EPHA3, TRIM46, SHISA7, INTS3, C20orf203, PCDHGB7, AFG1L, LRCH4, RECQL5, PNPLA4, FGF11, ABCA2, PDRG1, TLX1, BACH2, TFAP2E, LEPR, COG4, EBF4, ASXL1, CRACR2B, RNF215, ATP8A2, MNX1, SCNN1D, AUTS2, ITFG1, DGKQ, LIX1, LIMK1, PLEC, GTF2H5, DCHS1, GATB, DCXR, BCL2L1, XKR7, NOL4L, YBX2, SEPHS2, TBKBP1, DLG4, NICN1, ARMH4, C1orf122, TMEM132A, STX17, ABCA7, RBCK1, TADA3, HDAC6, HM13, IKZF2, AK9, INVS, PXMP4, REC8, LMNTD2, TCTN1, DYNC2LI1, EIF2D, DUSP15, SKAP2, RIPOR1, SFMBT2, OSBPL8, MLYCD, MGAT5B, CELSR3, DZIP3, CPT1B, IFT81, CCS, ZFP41, SHISA5, LZTS2, ATIC, EIF2AK4, ACAP3, OARD1, PCDH9, KIFC2, FBXW7, ZNF385D, ADAMTS13, GPC2, APLP1, KDM6B, UVSSA, FAM131A, QNG1, HCN3, LRRC20, LMBRD2, NOTCH4, LETMD1, HPS1, FBXW4, TTLL9, SETD1A, HDAC9, SPPL2B, DEMA1, METRN, EFNA3, PCED1A, CD163, STX16, SLC1A6, ZNF518A, CBX8, SHC4, HOXD9, CACNA1H, ZNF254, TMEM143, CRTAC1, BAIAP3, RNF141, MUC3A, CIRBP, ARHGEF1, SIAE, HPS4, ZC3H6, PAN2, AGPAT1, ULK2, NGFR, PTGR3, CFAP97, GANC, EFNA5, MTMR6, AGRN, OGDHL, AHCY, TCTA, PCDHGA8, IFT27, CEP290, CAPN1, TM9SF4, TIMM17B, PCDHGB4, TRIM41, POLI, LNPK, HCFC1, DMAC1, MBTPS2, HDAC5, USP40, PPCS, DRC4, AHNAK2, RGP1, KCTD15, DNAJB2, ARPIN, NSMCE1, AMZ2

Column: 41380_2025_3246_MOESM3_ESM.xlsx-p_L1533fs_down-DEGs-hgnc_symbol
Genes (182): SCNN1D, LNPK, PLEC, KCTD15, LRCH4, UVSSA, WDR54, GANC, QNG1, ABCA7, MNX1, KIFC2, RECQL5, CCS, SLC35A5, DRC4, EFNA5, SHC4, SHISA7, MLYCD, FBXW7, TCTN1, TIMM17B, LMNTD2, ULK2, C1orf122, FAM131A, YBX2, NOL4L, CPT1B, ABCA2, HDAC5, ASXL1, PBX2, ZFP41, ATP8A2, METRN, INTS3, COG4, BACH2, AUTS2, SPPL2B, SETD1A, CACNA1H, APLP1, HPS4, GATB, NOTCH4, HOXD9, DZIP3, PCDHGB4, TFAP2E, DYNC2LI1, HCN3, DMAC1, PTGR3, HCFC1, TRIM41, RNFT2, ARVCF, PCED1A, OGDHL, LMBRD2, RBCK1, BCL2L1, CAPN1, DUSP15, FGF11, IFT27, GVQW3, ZNF254, SHISA5, INVS, AHCY, SIAE, SLC1A6, EIF2D, ATIC, MBTPS2, AGPAT1, AMZ2, NSMCE1, BAIAP3, DEMA1, TLX1, PXMP4, ARPIN, C20orf203, NPEPL1, LETMD1, POLI, CEP290, TRIM46, PCDH9, IKZF2, ZC3H6, SV2C, OARD1, CPT1C, LIX1, RGP1, CFAP97, LRRC20, TMEM143, USP40, CRACR2B, DGKQ, XKR7, RAD50, LEPR, TTLL9, STX16, EBF4, HDAC9, HPS1, NGFR, CD163, DLG4, LZTS2, EFNA3, SEPHS2, TM9SF4, MUC3A, HDAC6, MGAT5B, MTMR6, TBKBP1, PNPLA4, CELSR3, TBC1D5, EPHA3, STX17, PPCS, REC8, ITFG1, ZNF385D, PDRG1, DCXR, TADA3, SELENON, OSBPL8, FBXW4, FAM227A, PCDHGB7, TCTA, KDM6B, IFT81, AGRN, AHNAK2, DCHS1, RIPOR1, PRKACB, ZNF518A, ANO8, PCDHB2, CRTAC1, ADAMTS13, ARHGEF1, RNF215, LARS2, SFMBT2, TMEM132A, DNAJB2, PCDHGA8, RNF141, CBX8, AK9, MAPK4, AFG1L, ARMH4, PAN2, NICN1, GTF2H5, GPC2, SKAP2, TM7SF2, ACAP3, MIB1, LIMK1, CIRBP, HM13, EIF2AK4

Column: 41380_2025_3246_MOESM3_ESM.xlsx-c_4582-2delAG_-__up-DEGs-gene_id
Genes (941): NYAP1, NDUFS6, NFE2L3, SPHKAP, PCDHB12, SUN2, ICAM5, SLC29A1, RGS9, PRPF6, SYT9, PRX, TNFAIP2, FZD1, SDK2, CNNM1, RAB11FIP4, BTBD9, JADE2, ATP8B3, ASS1, HLA-C, DUSP2, PCDHGB7, SEMA6B, BRMS1, RIGI, HLX, INSRR, FN3KRP, MGLL, AMPD3, CNTNAP4, LOXL1, LDLR, KSR1, PSMC3, TSPAN33, ADCY7, HPCA, CSPG5, ENO2, TMEM163, HMX1, ZNF536, RGMA, RAB17, SNAP47, CLN8, A4GALT, ARRB2, PID1, MFAP2, REXO1, MYOZ3, ASGR1, C1QTNF2, SLC39A3, CEBPA, LGALS8, MIMS1, PATJ, LMO3, PLCB2, HS6ST3, PAQR4, VPS51, LACC1, AKAP5, DENND11, BCAP31, POLR2L, RBP4, OGFOD3, C2CD4C, FBLN1, SIRT6, CHRNA4, SUSD1, DGAT2, CELF2, SMTNL2, N4BP3, ABHD12, CCDC102A, SMG5, MARCHF1, TMEM132C, NGB, ASPSCR1, SLC7A8, SAMD10, SLC26A6, LOC124904411, C12orf57, PRMT2IP, ALCAM, SEPTIN4, KIF3B, TIPE1, AADAT, CES4A, CPNE9, KCTD8, NUDT14, SYT1, TMCC2, CLEC2L, LITAF, COL7A1, KCNF1, KCNK3, NR5A2, KCTD17, UBXN6, C1QTNF4, MNMIP1, SNCA, SYNPO, GSG1L, ADAM15, PDZD4, VSNL1, GFRA3, C2orf72, TMEM132D, SHC3, RASGEF1C, SCUBE1, DVL1, LRWD1, DLEU7, SART1, ITPRIPL2, TMSB10, WFDC2, CCDC61, IMPDH1, MT3, NICOL1, KDM4B, P4HA1, PACSIN1, FRRS1L, NPM2, ZNF469, ISM2, POU3F1, LAMB1, CPXM2, TTC9B, DDAH1, PGBD5, MAOA, FAM163B, MCRIP1, HAS1, WDR1, DDA1, P2RX5, OXCT1, CACNA1I, APBA2, PHLDA3, RNF19B, GPR162, ACOT2, ARL9, PTH1R, MOSPD3, KCNC4, ADRA2C, PRKCB, NTN1, SNCB, TRH, LHX9, C19orf25, CYP2S1, PFKFB3, PDXK, ADGRG2, ETFB, GRIA1, CAMK4, HK1, CDHR3, LRPAP1, RASGEF1B, CHRNA3, SHH, CRISPLD1, PNCK, RPP25, RADIL, PTGFR, IGSF21, SLC26A11, NOC2L, RIMS4, RAMP1, PCDH19, GALR1, HTR2C, DGKI, PITPNM3, ZNF428, PCYT2, PGAP3, CCDC85A, PLOD1, GRK2, IAH1, RUNX1T1, ORMDL3, TNRC6C, UBASH3B, NKX6-2, OBSCN, GABRG1, SLC6A11, CHID1, GNAI2, PLA2R1, ME3, POU2F2, COL6A1, SHANK2, TMEM275, ISL2, HPCAL4, B2M, NRIP3, CAMK2A, SLC6A1, TMEM151A, ENO1, PTGR1, MAGEL2, MACROH2A1, SLC6A17, ACYP1, SH3GL3, ZFYVE28, ASPNAT, BRINP2, HUNK, ZNF439, PHF24, GPRIN1, CAMKK1, BOK, HS3ST4, CDKN2D, S100A10, CPNE2, LGMN, NHLH2, UNC5C, TMEM233, GRIK4, AKR1B1, DACT1, ENTPD6, FAM184A, DRAP1, ITPK1, CPNE7, MSC, LSM11, ZNF883, SLC30A8, SYNGR1, NKX6-1, DLG2, MATK, PFKFB4, AJM1, PRKAR1B, VCAN, PML, ADCY3, TPI1, NOD1, ARL4D, ADCY9, HES6, HSPB1, SNTG1, NECAB2, TICAM1, TSPYL2, SMIM3, HERC6, PAM, EGFL6, FAM110A, CCDC3, PLXNC1, DUSP9, GSTP1, ETNK2, OPRD1, RAB3B, DSEL, GNG7, PDZD2, PAK1, KCNK9, CELF4, IQSEC1, P2RY1, HK2, EBP, LSS, SPATS2L, LGI1, HACL2, LIMS2, RPS6KA4, PGM1, SYNGR3, CHD5, NKD2, PMP22, CSDC2, RCN1, SNX25, TSPOAP1, RPRM, PPP1R14A, SACK1G, TUBB4B, C2CD2, LMTK1, KCNQ3, AK4, CALN1, SCN4B, FRAS1, FAM229A, DBP, MINDY1, GCDH, ADRA2A, PDGFB, TRIM7, PKM, TMEM255B, MAN1C1, CFD, ATP6V0B, PGAP4, HCRTR1, TG, COL6A2, MGAT5, PPL, PNPO, MLXIPL, CDKN1C, FAU, CLTB, PHOX2A, EPHB6, PRPS1, LRRC3, NSG2, ANXA11, TRIL, HAGHL, UBC, NXPH3, TINCR, MRPL28, CHGA, TUB, ALKBH4, ZNF471, CRELD2, MICAL2, STBD1, RAC3, LRRC55, FLRT1, NIBAN2, BNC2, GPRASP2, INSIG1, IGFBP2, DOCK10, ITM2C, HES4, ADGRB1, MYDGF, TUBA4A, TMEM132B, GPX3, CAVIN1, NETO2, UAP1L1, INSYN1, TBC1D9B, TPPP, SH2D5, SLC16A10, HOXD1, TGFB1, SYT7, TRIM26, SERPINI1, NUAK1, PRKAR2A, DOC2B, PTPN5, MN1, ADCY1, GLYATL1, JAG2, GLB1L3, PIGZ, ABAT, RRBP1, FBL, QPCT, KCNK6, ADGRG5, HNRNPH3, LASP1, ASIC1, CITED2, MAPK13, EGFL7, RHOB, DYNC2I2, SERPINI2, RETREG2, ZNF667, WNT10B, CHST1, WDR72, PLOD2, MVD, ARID3C, YPEL1, PVR, NUDT1, NRBP2, TMEM191C, RFTN1, NEB, TNFRSF10B, ABCB9, FABP3, PCP4, MSANTD1, HMCES, PDAP1, SGSM1, LRFN3, DHCR24, TNFSF12, ZC3HAV1, ATP6V0E2, NECTIN1, NEURL1, CITED4, TRIM25, ARHGEF16, TAPBP, MTURN, ONECUT1, SP6, CREB3L1, ASMTL, B3GAT1, EDIL3, SELENOM, PLXNA2, GPRASP1, NDRG1, SYNDIG1L, CFL1, KBTBD11, GPR12, DHRS11, INTS1, KCNS2, HHIPL1, CDKL2, PC, RPS4Y1, WHRN, INHBB, POU6F2, CALM3, GRIN2D, ZNF618, CLSTN3, SLC27A6, SH3GLB2, PHACTR1, KCNQ2, CDO1, SPX, DSCAM, AMOTL1, BARHL2, SLC12A9, PGAM1, PHOX2B, PLEKHA2, EFHD2, CNPY3, DMAP1, ARHGEF15, PRXL2B, TECPR1, INF2, ARHGAP26, SIRAL2, MBP, SIAH3, PLCH2, TLE1, DDIT4, SDHA, LRRC75A, ELFN2, RAB11FIP3, RSPO4, PLXND1, VOPP1, C1QL1, GAS7, ANKRD9, C1orf216, FTL, GPR85, VWA1, GDPD5, AP1S1, TNFSF9, RAPGEF2, SPRYD3, HPCAL1, SOWAHC, ADAMTSL2, MRPL41, P4HB, GPT2, SLC25A29, MISP3, IRX4, ALDOA, SDC3, CAMKV, S100A6, MYO1C, CDH8, PCDH8, TTC39A, TPM3, LHFPL3, SPOCK2, TMUB1, STX1A, DKK3, SLC6A7, KLHL25, ASL, KCNJ3, GCNT2, LRRN2, DGKK, SERPINB9, GAB3, GPR176, HRAS, TRIR, PARD6G, KCTD7, PAQR8, GABRA5, FBLN5, SHISAL2A, PFKL, GRN, CENPV, RASGRP2, SLC35F1, UCP2, RABL6, SLC8A3, PAQR6, MOB3C, CACHD1, APOO, KIFC3, TRMT9B, DOK4, ISLR2, TSPAN4, CNN3, SLC35E1, CARD10, BLCAP, MMRN2, VAT1, CSRP1, WDTC1, SLC4A3, SNX8, SNTA1, KLC1, SLC1A4, CADM2, MAB21L1, SLC35F3, CDIP1, CXXC5, SMARCB1, CDK15, COL4A2, ARHGEF17, PDK1, DHCR7, HBEGF, RND1, PFDN2, TVP23A, SRGAP2, CPLX2, OGG1, RASSF2, RNF175, IRF2BPL, FBLN7, NAB2, ADAM12, PTGER4, NXPE3, NTSR1, GTPBP6, FLT4, ARRB1, ZFP28, CCDC88C, NPAS2, RASD1, DOHH, MAP3K6, EGLN1, CYB561, SDC1, SULF2, FERMT1, TMEM160, DLST, NBEA, PANX2, MYO18A, KIF12, DBI, PLEKHO2, TACC1, RASGRF1, NENF, HOPX, ATP9A, LHFPL4, VSTM2L, CDH20, SYT6, TMEFF2, CAMK1D, CYRIA, HLA-B, NBPF1, EBF3, PGK1, EPHX1, NRXN2, SPON2, GCAT, EMID1, MVB12B, PCDHB5, ANKRD18A, MAL2, KIAA0319, MGAT3, GALNT9, HLA-A, PCDHGA11, LHFPL6, NELFB, GPI, TRAF2, GNAI1, ZCCHC12, TMEM74B, LOC102724428, AP1B1, ADAMTS8, DACH1, MAB21L2, HLA-DPB1, PTPRF, FN3K, NF2, MYH9, DDAH2, ATP8A2, DRP2, ABTB3, DPYSL2, TRIM4, ZNF300, MYO7A, ENTREP2, ELOB, PPIF, ADCYAP1R1, ZNF154, BDH1, JMJD6, CHST7, RAPGEF3, DPP7, DCBLD1, TMEM47, LIMD1, PCDHB6, AGPAT2, ATP1B1, ARHGDIG, POLR3H, SLC12A7, GPLD1, CAMK2B, TFR2, SYNM, FAM162A, GRIK3, ANXA9, LY6E, CREG1, PPP2R2C, AIFM2, POU3F2, BNIP3, BTNL9, DDR1, SCD, KIFC2, STYK1, IQCJ-SCHIP1, SLC60A1, PHYHIP, TATDN2, PTPN3, CHMP6, ARHGAP23, CHMP1A, ZNF335, SLC2A1, SCARF2, SLC44A3, GNB1, DLL3, FYN, SPRN, SMIM10L2A, ROMO1, DPYSL5, GPR26, TUBB2A, ZBED1, LRRC3B, GAPDH, IFITM10, TBCB, CYP51A1, SSTR1, GALNT14, UNC93B1, KIF17, JAK1, CANT1, SPON1, ECI1, LANCL3, GABRG2, AP2S1, FLNC, LDHA, UNC5D, PNMA6A, EVC, LTBP4, SMARCD3, PPFIA4, RSAD1, FAR2, IGSF8, PLEKHG4B, SV2A, CACFD1, LRRTM1, LIG1, CHRNA7, COQ8A, INAFM1, MPPED2, CDH7, ARHGEF12, BCAT1, ALK, KANK3, PKIB, DOCK6, AGAP1, SNN, GLT1D1, DMTN, DNAJC6, DCHS2, IRAK2, GPRASP3, SYT17, GRM2, OPTN, SLC25A1, TRIM58, NECAB3, PTMS, CYGB, CALB2, SPR, SLC18B1, GPR83, MPPED1, GRK6, PLCXD2, SPINT1, ABLIM2, EPCAM, GPR27, PLAAT3, SYBU, RAB3C, KISS1R, CDK5R1, CACNA1B, HTR3A, KCNJ12, ZNF717, PFKP, KIAA2013, NTM, CACNA2D2, MARCHF4, UNC119, STK32B, CHST2, IL17RD, ZNF114, AEBP1, PCNX3, PRLH, NECAB1, VEGFA, SPTBN4, WSB2, FAM43B, LONP1, SHF, TMC6, EPHA8, EZH1, KITLG, PDF, WNK2, SNX21, CALY, TMCC3, KIF21B, PPM1M, FADS3, SEMA3F, TRAF5, FADS6, RAP2B, ACAT2, KCND3, RABEP2, IGSF9, SYT4, TMEM121, KCTD12, MAP2K1, FMNL1, MAF1, KIAA0513, DYSF, SORBS3, PYGB, RAB15, PLPPR4, PPM1G, P4HA2, TWF2, FRMPD3, CRHR2, GBE1, HRH1, DNPEP, COPRS, F12, RELT, B3GALNT1, SRCIN1, GOT1, ESYT3, MAP6D1, BEAN1, NMB, CMBL, NPTXR, HLA-DPA1, CGREF1, CKMT1B, PPP1R18, ANKRD35, SAPCD2, MESP1, EOLA2, MCUB, CARHSP1, ADAMTS2

Column: 41380_2025_3246_MOESM3_ESM.xlsx-c_4582-2delAG_-__up-DEGs-hgnc_symbol
Genes (942): SMIM10L2A, CANT1, HLA-DPA1, C1QTNF4, RFTN1, UNC93B1, CARHSP1, CLTB, PRKAR2A, WNK2, TMEFF2, CYP51A1, COQ8A, ZCCHC12, POLR3H, ZNF883, STK32B, SNX8, RHOB, NR5A2, DDA1, MOB3C, LTBP4, DRP2, SMIM3, LGMN, CDH20, AEBP1, PPP1R18, DLG2, SLC25A1, FRMPD3, HLA-DPB1, RNF175, GPRASP1, PPP2R2C, ARHGEF17, GRK6, POU3F2, GPRASP3, AJM1, GPR162, GPR176, TFR2, BLCAP, CACNA1I, SYT6, COL4A2, MAP2K1, HTR3A, NECAB1, SGSM1, PAQR8, GBE1, HPCAL4, TSPYL2, PRPF6, GCDH, TRH, PAQR4, PFKL, TMEM132D, PRLH, MT3, PMP22, FAM163B, NOC2L, ATP6V0E2, FLNC, TRIR, ATP8A2, PLOD1, SLC39A3, KCNQ3, PLCXD2, SYT7, PHOX2B, DSEL, MAOA, PKM, TICAM1, PCDHGA11, TNRC6C, SNX25, C19orf25, PC, SYNDIG1L, PACSIN1, HPCAL1, KIFC3, P4HA1, CHRNA4, PDZD4, DBI, CHGA, TMEM233, VOPP1, VWA1, MAPK13, NXPH3, SYNGR3, SPR, SH2D5, GPT2, WNT10B, KCNQ2, LY6E, STYK1, SLC2A1, JMJD6, MESP1, CELF4, ASL, IGFBP2, ZBED1, NUAK1, IRAK2, DBP, SDC3, PLCB2, RND1, RSPO4, NDUFS6, PPIF, RSAD1, BNC2, PAM, RAB15, MMRN2, ARHGAP23, PTPN3, CACNA2D2, SCARF2, RAMP1, TUBA4A, PLCH2, ADAM12, ADCY9, GPX3, NECTIN1, MIMS1, INHBB, NOD1, EGLN1, INSRR, APOO, PDZD2, NTN1, PPL, HTR2C, MGLL, LDHA, PCP4, SPRYD3, NBPF1, ADCY1, CSDC2, WDR1, TMUB1, P4HA2, CDO1, COPRS, CDH7, BOK, DYSF, SNTA1, LAMB1, MN1, RASGRP2, LRRN2, AMPD3, LRRC3B, S100A10, ADGRB1, NF2, SLC16A10, DUSP9, ARID3C, MAGEL2, PIGZ, LRWD1, TVP23A, ARRB2, ZNF335, SLC1A4, TLE1, TRIM4, BTBD9, HLA-C, ZNF717, FN3K, EMID1, CHRNA3, DNAJC6, SLC6A1, NECAB3, ISLR2, PDXK, PRMT2IP, SLC8A3, SEMA3F, ACAT2, PCDHB5, RAB17, BTNL9, ZNF439, SYT9, ARHGAP26, CHMP6, PLEKHO2, TSPAN33, IGSF21, TTC9B, FTL, CAMK2B, PLEKHA2, ARHGDIG, CES4A, CALY, PLAAT3, DDAH2, RPS4Y1, SRCIN1, CDK15, BCAT1, RCN1, ABLIM2, HRH1, SPATS2L, PGAP3, CREB3L1, GAB3, MINDY1, SLC35F1, CCDC61, SPX, HLA-B, GCNT2, OPRD1, WDTC1, GRK2, ATP6V0B, EBP, FADS6, ELOB, ANKRD18A, DDIT4, TMEM74B, HS6ST3, RBP4, DGAT2, TMEM132C, SHF, PFKFB4, HMX1, ANKRD35, AGPAT2, RFLNA, NEB, TPM3, PATJ, NENF, RIGI, SLC30A8, CADM2, ENTREP2, IFITM10, HMCES, COL6A2, PGM1, PRPS1, TBC1D9B, FBL, DYNC2I2, STBD1, KISS1R, NUDT1, DUSP2, NRIP3, GRN, ICAM5, MBP, HSPB1, SELENOM, PLXND1, ATP1B1, PNMA6A, MOSPD3, HRAS, LDLR, B3GAT1, CFD, VEGFA, ADCY3, PLA2R1, CHD5, TMEM275, POU6F2, TMEM163, CHRNA7, TRAF5, CHST1, DCBLD1, UNC5D, CPNE2, B2M, TMEM47, TAPBP, KITLG, NIBAN2, SLC44A3, AGAP1, SLC18B1, CHST7, SPON1, BCAP31, TPI1, MFAP2, DNPEP, ZNF618, RGS9, MYO7A, ITPK1, TECPR1, CEBPA, LRRC75A, GTPBP6, RAB3B, MYO18A, HERC6, CHMP1A, KCNK3, MARCHF1, DACT1, CALB2, TG, EZH1, SYNGR1, GAPDH, MGAT5, RPRM, LRPAP1, ZNF471, MYO1C, AK4, DDR1, PGBD5, LIMS2, SYT4, ACYP1, FAU, ALCAM, COL6A1, CARD10, GSG1L, NTM, MARCHF4, N4BP3, CRELD2, POLR2L, PLEKHG4B, LRFN3, SPRN, KIF17, SSTR1, ENO2, PITPNM3, SNCA, ZNF536, ZC3HAV1, ATP9A, SHH, IGSF9, GALNT14, ARHGEF12, SLC26A11, SRGAP2, SULF2, ACOT2, HOPX, ZNF114, BRINP2, TACC1, PCNX3, RPS6KA4, PCDH19, CAMK2A, HPCA, VSTM2L, GPR83, PHACTR1, HES6, ASIC1, EVC, NBEA, PDGFB, PHOX2A, ZFYVE28, TUBB2A, ADCY7, SMG5, INF2, KCNJ3, SERPINB9, KLC1, S100A6, COL7A1, EBF3, UCP2, TMCC3, RAPGEF2, CKMT1B, DMAP1, SIRAL2, TMEM191C, DOHH, CNPY3, HAGHL, RASGRF1, RABL6, GRM2, MACROH2A1, PHLDA3, TIPE1, RAPGEF3, INSIG1, KANK3, RNF19B, P2RX5, PNPO, CELF2, MCRIP1, CYRIA, PID1, KCNC4, DHRS11, KIAA0319, UAP1L1, CHID1, SART1, PCDH8, KIF21B, P4HB, MTURN, PKIB, ANKRD9, DKK3, FERMT1, HOXD1, SNN, GPRIN1, GOT1, SCD, RAB11FIP3, HACL2, CCDC88C, CCDC102A, ASPNAT, ITPRIPL2, LACC1, NPAS2, CDKL2, ISM2, CPNE7, LRRC3, LHFPL4, PAK1, KIF12, DDAH1, ADAM15, IL17RD, MRPL28, SLC6A11, AIFM2, HK1, KCNK6, NBL1, DPYSL5, MAP6D1, EPHA8, OGG1, GLYATL1, TTC39A, YPEL1, SERPINI1, LRRC55, SUN2, SLC25A29, SNX21, KCNK9, DHCR24, CLSTN3, SLC4A3, ABTB3, RAP2B, IRX4, DGKI, SACK1G, NELFB, KIAA2013, TNFSF12, JAG2, MAN1C1, NKX6-2, PRX, SPHKAP, SLC27A6, SEMA6B, GABRG2, HLX, MCUB, TRAF2, PGAP4, SYNM, PTPN5, GALR1, NKX6-1, FN3KRP, GAS7, LASP1, NHLH2, ADAMTSL2, FAR2, GABRG1, PTGFR, EPCAM, B3GALNT1, PFKP, CXXC5, RASSF2, EOLA2, CNTNAP4, ABCB9, DGKK, KCTD8, TGFB1, ISL2, TNFSF9, TATDN2, TUB, ALKBH4, CYB561, SORBS3, VCAN, NSG2, PNCK, MNMIP1, LIG1, ME3, SYT17, DPP7, TWF2, SH3GLB2, MYOZ3, LRRTM1, PGAM1, MPPED1, RASGEF1B, RRBP1, HNRNPH3, DHCR7, CRISPLD1, CAVIN1, SCN4B, BARHL2, GALNT9, PPM1M, POU3F1, GPR85, PCDHGB7, ZNF428, GRIK3, TNFRSF10B, PSMC3, PARD6G, RABEP2, SPTBN4, GNAI1, PVR, ETFB, FAM110A, PTGR1, RADIL, OBSCN, MPPED2, LONP1, FRRS1L, TINCR, C1QL1, SLC6A7, AP1S1, ALDOA, SMARCD3, FAM43B, MSC, CDK5R1, DLEU7, PDAP1, TMEM121, NUDT14, TRMT9B, TMSB10, EGFL7, PTGER4, MATK, LHFPL3, GLT1D1, HUNK, KCND3, HHIPL1, DLL3, GNB1, PLPPR4, RAC3, DLST, FBLN5, ADCYAP1R1, CAMK1D, GPR12, NPTXR, MSANTD1, CYP2S1, IQSEC1, NGB, WFDC2, KDM4B, QPCT, GNG7, BRMS1, NICOL1, KCNJ12, FLRT1, ZNF300, IQCJ-SCHIP1, A4GALT, FBLN7, SPOCK2, ABAT, HAS1, KCTD12, HBEGF, BNIP3, KSR1, KIF3B, C12orf57, MAB21L1, SLC26A6, CDKN2D, MYDGF, RGMA, NAB2, AKAP5, ANXA11, ZNF667, MISP3, P2RY1, HS3ST4, ATP8B3, NMB, SLC29A1, CDH8, ENO1, GRIN2D, PRKCB, KIFC2, SLC7A8, PRXL2B, SP6, ASGR1, TRIM7, SOWAHC, TRIM25, STX1A, NKD2, NPM2, ADRA2C, FLT4, C1QTNF2, C2CD2, ADGRG5, IMPDH1, HCRTR1, CALN1, DPYSL2, IRF2BPL, NRBP2, DCHS2, CDHR3, FABP3, MAL2, MVD, SPINT1, APBA2, CRHR2, TRIM58, CACNA1B, FMNL1, TBCB, CACHD1, LHFPL6, DOK4, REXO1, LSS, PTH1R, SNAP47, C1orf216, CSPG5, PFKFB3, NXPE3, ARHGEF16, SDK2, ARL9, ADAMTS8, LMO3, FBLN1, GPLD1, TMC6, CAMKV, SYNPO, ASMTL, CFL1, RETREG2, HLA-A, RASD1, RAB3C, UBC, SHISAL2A, GPR26, GPRASP2, CALM3, PANX2, VPS51, ADRA2A, ELFN2, GPR27, FZD1, GSTP1, ASPSCR1, CCDC3, F12, CSRP1, PLXNA2, PPP1R14A, ARL4D, MAP3K6, GDPD5, PYGB, LMTK1, ZNF469, ALK, NFE2L3, LIMD1, TMEM151A, DOCK10, NDRG1, ITM2C, EPHB6, UNC119, CMBL, DACH1, MRPL41, PPM1G, HES4, CCDC85A, CLEC2L, SLC12A7, LGI1, SNCB, CYGB, CHST2, FAM184A, PTMS, CNN3, DRAP1, MYH9, CAMKK1, SH3GL3, DOC2B, EFHD2, GPI, RPP25, PDK1, SYT1, NRXN2, OGFOD3, BEAN1, FADS3, ARRB1, KCTD17, OXCT1, TMEM132B, LGALS8, MGAT3, IAH1, MICAL2, MAB21L2, VAT1, INSYN1, CITED4, TPPP, SNTG1, AP2S1, SHANK2, TMEM160, PTPRF, SLC60A1, CLN8, ZFP28, GFRA3, DSCAM, HK2, KIAA0513, JAK1, PLOD2, FAM229A, EGFL6, WDR72, RIMS4, EDIL3, POU2F2, TNFAIP2, SAMD10, UBXN6, EPHX1, ADGRG2, SDHA, JADE2, NETO2, GABRA5, INAFM1, CITED2, SIAH3, ROMO1, LANCL3, LITAF, SLC35E1, GRIK4, KLHL25, CREG1, LOXL1, SPON2, TSPAN4, SUSD1, LSM11, AMOTL1, ADAMTS2, PDF, SDC1, DVL1, ARHGEF15, WHRN, CPLX2, SMARCB1, CNNM1, KCNF1, DOCK6, C2orf72, PAQR6, PCDHB6, VSNL1, PPFIA4, C2CD4C, TRIM26, SLC12A9, NEURL1, RUNX1T1, TMEM255B, ESYT3, PCYT2, CGREF1, ORMDL3, PFDN2, SLC6A17, NTSR1, UBASH3B, GLB1L3, TSPOAP1, MLXIPL, ANXA9, TRIL, INTS1, CENPV, ZNF154, ABHD12, SERPINI2, ASS1, GNAI2, SMTNL2, RAB11FIP4, TUBB4B, UNC5C, PHF24, MAF1, SAPCD2, RELT, KCNS2, AKR1B1, MVB12B, CPXM2, SCUBE1, CDKN1C, SHC3, AP1B1, GCAT, FRAS1, AADAT, PCDHB12, DMTN, ONECUT1, KCTD7, CAMK4, BDH1, CPNE9, OPTN, FAM162A, SYBU, PRKAR1B, SIRT6, FYN, LHX9, CDIP1, PAK6, PHYHIP, SLC35F3, ETNK2, ENTPD6, SV2A, TMCC2, PGK1, NYAP1, GRIA1, IGSF8, PLXNC1, RASGEF1C, NECAB2, PML, ECI1, KBTBD11, CACFD1, SEPTIN4, DENND11, WSB2
